Paper: PMC5846662
Gene lists read by software from the paper's tables and supplementary files (Rummagene). Names were converted to human gene symbols, whatever the organism studied; row order is not kept.

Column: ijmm-41-05-2609.nxml--Genes
Caption: Ltd., according to the manufacturer's instructions. Primers used in this study are listed in **Table I**  Primers used for quantitative RT-PCRHCN1HCN2HCN3HCN4GAPDH
Genes (5): HCN4, HCN1, HCN2, GAPDH, HCN3
